Source: Rummagene, which extracts columns of genes from supplementary tables. Genes are given as human symbols even where the study used another organism, and not in the table's order.

Genes (17): SERPINE1 MMP3 FGF1 GUSB NFKBIE COL1A1 PTEN NFKBIA BCL2 IKBKB ACTB CDKN1A TP73 IKBKE AKT2 CDK1 VEGFA
Column: pharmaceuticals-14-00532.nxml--Genes
Caption: respectively. To further confirm the anti-metastatic capability of curcumin analog DK1, Table 1 and **Table 2**  Summary of regulated genes, associated with either in promoting cell metastasis or results in inhibitory activity for MG−63 treated with DK1 (IC50) compared with untreated controlSERPINE1VEGFAVEGFBAKT2BCL2CDK2IKBKBIKBKEIGFBP2FGF7LAMA4HGFFOXO1CYCSCASP9CASP3GADD45AADIPOR1CBLBGADD45GSMAD4PTENPLK3ATF3DUSP2DUSP10

Genes (26): VEGFA CASP3 PLK3 PTEN CASP9 DUSP10 SMAD4 DUSP2 ADIPOR1 IKBKB LAMA4 HGF IGFBP2 CYCS AKT2 BCL2 VEGFB CBLB SERPINE1 GADD45G FOXO1 FGF7 GADD45A IKBKE ATF3 CDK2
Column: pharmaceuticals-14-00532.nxml--Gene_Symbol

Paper: PMC8228595
